Paper: PMC9276982
Gene lists read by software from the paper's tables and supplementary files (Rummagene). Names were converted to human gene symbols, whatever the organism studied; row order is not kept.

Column: Table8.XLSX-Supplementary_Material_11-Unnamed_2
Caption: Click here for additional data file
Genes (2036): A2M, AACS, AADAC, AADAT, AARS1, AASS, ABCB1, ABCC1, ABCD1, ABCD3, ABCE1, ABCF1, ABHD10, ABHD11, ABHD12, ABHD14B, ABHD6, ACAA1, ACAA2, ACACB, ACAD11, ACAD9, ACADL, ACADM, ACADS, ACADVL, ACAT2, ACIN1, ACLY, ACMSD, ACO1, ACOT11, ACOT13, ACOT4, ACOT9, ACOX3, ACP1, ACP2, ACP6, ACSL6, ACSM5, ACSS1, ACTG1, ACTN1, ACTR10, ACTR1A, ACTR2, ACTR3C, ACY3, ADA, ADAM10, ADAMTS13, ADAR, ADD3, ADGRL2, ADGRV1, ADH5, ADHFE1, ADI1, ADK, ADPGK, ADPRS, ADRM1, ADSL, ADSS1, AFG3L2, AFMID, AGA, AGL, AGMAT, AGMO, AGPAT4, AGPS, AGT, AGXT, AGXT2, AHCYL2, AIFM1, AIMP1, AIMP2, AIP, AKAP1, AKR1A1, AKR1B1, AKR1D1, AKR7L, AKT1, ALAD, ALB, ALDH18A1, ALDH1B1, ALDH1L1, ALDH4A1, ALDH5A1, ALDH6A1, ALDH7A1, ALDH9A1, ALDOA, ALG11, ALG13, ALG14, ALG5, ALLC, ALYREF, AMACR, AMDHD1, AMPD3, AMT, AMY1B, ANAPC4, ANG, ANK1, ANP32B, ANP32D, ANP32E, ANPEP, ANXA1, ANXA13, ANXA2, ANXA3, ANXA4, ANXA5, ANXA6, AOC3, AP1G1, AP1M1, AP1S2, AP2A2, AP2B1, AP2M1, AP2S1, AP3B1, AP3D1, AP3M1, APEH, APEX1, APIP, APOA1, APOA4, APOB, APOC1, APOC2, APOE, APOH, APOL3, APPL1, APRT, AQP1, AQP8, ARF1, ARF6, ARFGAP1, ARFGAP2, ARG2, ARHGAP1, ARHGAP17, ARHGAP35, ARHGDIA, ARHGEF3, ARL1, ARL6, ARL8A, ARL9, ARPC2, ARPC3, ARPC5, ARRB2, ART5, AS3MT, ASAH1, ASL, ASNS, ASPA, ASPDH, ASPG, ASPH, ASPNAT, ASRGL1, ASS1, ATAD3A, ATF1, ATIC, ATOH8, ATOX1, ATP11C, ATP1A4, ATP1B2, ATP23, ATP2A1, ATP2B4, ATP5F1A, ATP5F1B, ATP5F1C, ATP5F1D, ATP5F1E, ATP5IF1, ATP5ME, ATP5MF, ATP5MG, ATP5PB, ATP5PD, ATP5PF, ATP5PO, ATP6AP1, ATP6V0A1, ATP6V0C, ATP6V0D2, ATP6V1A, ATP6V1B1, ATP6V1D, ATP6V1E1, ATP6V1G2, ATP6V1H, ATXN3L, AUH, B2M, B4GALT7, BAAT, BAIAP2, BANF1, BBOX1, BCAP31, BCAR1, BCAT1, BCCIP, BCKDHA, BCKDHB, BCL2L13, BCL2L2, BCO1, BDH1, BHMT, BLMH, BLOC1S1, BLOC1S2, BLVRA, BLVRB, BOLA3, BPNT1, BPNT2, BRK1, BSG, BTD, BTF3, BTN2A2, BUB3, BYSL, C1QB, C1QBP, C1R, C2, C4B, C4BPA, C6, C8A, C8B, C9, CA1, CAB39, CACNA1E, CACYBP, CAD, CADM1, CALD1, CALM3, CALR, CAMK1D, CAMK2D, CAMSAP3, CANT1, CANX, CAP1, CAPN1, CAPNS1, CAPRIN1, CAPRIN2, CAPZA2, CAPZB, CARD8, CARMIL1, CARS1, CASK, CASP1, CASP3, CASP6, CASP8, CAST, CAT, CAV1, CAVIN1, CBR1, CBS, CBX1, CBX3, CBX5, CC2D1B, CCDC6, CCT2, CCT3, CCT4, CCT5, CCT6B, CCT7, CCT8, CD209, CD302, CD36, CD53, CD58, CD59, CD63, CD68, CD81, CDA, CDC37, CDC42, CDC5L, CDH1, CDIPT, CDK10, CDK16, CDKN1B, CDO1, CEACAM18, CEBPB, CENPE, CEP83, CERS1, CES1, CFH, CFI, CFL2, CFP, CHCHD6, CHD3, CHD8, CHDH, CHIA, CHID1, CHMP1A, CHMP4A, CIB1, CIT, CKAP4, CKAP5, CKMT1B, CLDN18, CLEC10A, CLEC4E, CLIC1, CLIC2, CLIP1, CLNS1A, CLPP, CLPX, CLTA, CLTB, CLTCL1, CLU, CLUH, CLYBL, CMAS, CMBL, CMPK1, CNBP, CNDP2, CNGA1, CNNM3, CNOT1, CNP, CNTNAP1, COBL, COL11A2, COL12A1, COL14A1, COL1A1, COL4A6, COL6A6, COPA, COPB1, COPB2, COPE, COPG1, COPS2, COPS3, COPS4, COPS5, COPS6, COPS7A, COPZ2, COQ3, COQ6, COQ7, COQ8A, COQ9, CORO1A, CORO1B, COX4I1, COX5A, COX5B, COX6A2, COX6B1, COX6C, COX7A2L, COX7B, COX7C, COXFA4L2, CP, CPB1, CPN2, CPOX, CPPED1, CPQ, CPT1A, CPT2, CPVL, CRAT, CREBBP, CRK, CROT, CRP, CRYL1, CRYM, CRYZ, CS, CSE1L, CSNK2A2, CSNK2B, CSRP2, CSTB, CSTF2, CTBP2, CTDSP1, CTH, CTNNA1, CTNNB1, CTNNBL1, CTNND1, CTPS2, CTRC, CTSB, CTSC, CTSD, CTSF, CTSH, CTSL, CTSZ, CTTN, CUL3, CUL5, CUL7, CUTA, CUTC, CYB5R2, CYC1, CYCS, CYFIP1, CYP1A1, CYP20A1, CYP27A1, CYP2J2, CYP46A1, CYP4A22, CYP4V2, CYP51A1, CYP7A1, CYP8B1, DAD1, DAO, DARS1, DBI, DBNL, DBT, DCN, DCPS, DCTN1, DCTN2, DCTN3, DCTN4, DCXR, DDAH2, DDB1, DDHD2, DDI2, DDO, DDOST, DDX1, DDX10, DDX18, DDX23, DDX39B, DDX3X, DDX49, DDX5, DDX6, DECR1, DERL3, DFFA, DGAT2, DGLUCY, DHCR24, DHCR7, DHDH, DHFR, DHRS1, DHRS13, DHRS7, DHRS7B, DHTKD1, DHX15, DHX9, DIABLO, DIO1, DKC1, DLAT, DLD, DLG2, DLST, DMD, DMGDH, DNAH1, DNAJA1, DNAJB11, DNAJC13, DNAJC15, DNAJC3, DNAJC7, DNAJC8, DNAJC9, DNASE2B, DNM1, DNM1L, DOCK2, DPM1, DPP3, DPP7, DPP8, DPY30, DPYD, DPYS, DPYSL5, DQX1, DRG2, DSP, DST, DTYMK, DVL3, DYNC1H1, DYNC1LI1, DYNLL1, EARS2, EBNA1BP2, EBP, ECH1, ECHDC1, ECHS1, ECI2, ECPAS, EDF1, EEA1, EEF1A2, EEF1B2, EEF1D, EEF1E1, EEF1G, EEF2, EFTUD2, EGLN1, EHD2, EHD3, EIF1, EIF1AY, EIF2S1, EIF2S2, EIF2S3, EIF3A, EIF3B, EIF3C, EIF3D, EIF3E, EIF3F, EIF3G, EIF3H, EIF3I, EIF3J, EIF3K, EIF3L, EIF3M, EIF4A2, EIF4A3, EIF4B, EIF4E, EIF4EBP1, EIF4G1, EIF5, EIF5AL1, EIF5B, EIF6, ELANE, ELAVL1, ELOB, ELOC, ELOVL1, ELOVL2, ELOVL4, ELOVL5, ELOVL6, EMD, EML2, EML4, ENDOU, ENGASE, ENO3, ENOSF1, ENPP2, ENTPD2, ENTPD4, EPB41, EPCAM, EPHA4, EPHX1, EPHX2, EPN1, EPS8L3, ERGIC1, ERGIC3, ERI1, ERLEC1, ERO1A, ERP44, ESD, ETF1, ETFB, ETFDH, ETHE1, ETNK2, ETNPPL, EVPL, EXOSC7, F10, F11R, F13A1, F13B, F2, F5, F9, FAAH2, FABP1, FABP2, FABP3, FABP6, FADS1, FAH, FAHD1, FAM20C, FAM234A, FARP2, FARS2, FARSB, FASN, FASTK, FAU, FBL, FBLN2, FBN1, FBP1, FBXL20, FBXO2, FBXO4, FDFT1, FDPS, FDX1, FECH, FERMT1, FGA, FGB, FGD1, FGD6, FGF1, FGF22, FIS1, FKBP10, FKBP11, FKBP15, FKBP2, FKBP3, FKBP8, FLAD1, FLNB, FLOT1, FMC1-LUC7L2, FMO2, FMR1, FN1, FNTA, FOXK1, FPGS, FTCD, FTH1, FTSJ3, FUBP1, FUCA1, FUOM, FUS, FXYD3, FYB1, FZR1, G3BP1, G6PC3, G6PD, GABARAPL1, GAD2, GALC, GALE, GALK1, GALK2, GALM, GAMT, GANAB, GAPDH, GAR1, GARS1, GART, GBA1, GBA2, GBP1, GCAT, GCDH, GCH1, GCLC, GCLM, GCSH, GDA, GDI2, GET3, GFPT1, GFUS, GGCX, GGH, GGT6, GIGYF1, GIPC3, GJA3, GK, GK5, GLB1, GLDC, GLO1, GLRX2, GLRX5, GLS, GLUD1, GLUL, GLYCTK, GM2A, GMDS, GMPPB, GMPR2, GMPS, GNAI1, GNAO1, GNAQ, GNB1, GNE, GNG5, GNL3L, GNMT, GNPNAT1, GNS, GOLGA2, GOLGA4, GOLGB1, GOLPH3, GOSR2, GOT1L1, GOT2, GPAT3, GPD1L, GPD2, GPI, GPKOW, GPS1, GPT, GPX4, GPX5, GRB2, GRHPR, GRIK4, GRPEL1, GRWD1, GSK3B, GSN, GSPT1, GSR, GSS, GSTK1, GSTT2B, GSTZ1, GUCY2D, GUK1, GUSB, GYG1, GYS2, H1-6, H2AC18, H2BW2, H3C15, H6PD, HAAO, HABP2, HACD3, HACL1, HADH, HADHA, HADHB, HAGH, HAL, HAO2, HARS1, HBA1, HBE1, HBZ, HCFC2, HCK, HDAC2, HDAC6, HDC, HDDC3, HDGF, HECW1, HERPUD1, HEXA, HGD, HIBADH, HIBCH, HINT1, HIP1, HK2, HLA-DQA1, HLA-F, HM13, HMGB1, HMGB2, HMGCLL1, HMGCS2, HMGN1, HMOX1, HNMT, HNRNPA0, HNRNPA1L2, HNRNPCL1, HNRNPDL, HNRNPH1, HNRNPL, HNRNPM, HNRNPU, HOGA1, HOOK2, HOXD9, HP, HPD, HPGD, HPN, HPRT1, HPX, HRAS, HSD17B10, HSD17B12, HSD17B4, HSD17B7, HSD17B8, HSD3B2, HSP90AA1, HSP90B1, HSPA1B, HSPA4L, HSPA5, HSPA9, HSPD1, HSPE1, HSPG2, HTATIP2, HTATSF1, HTRA2, HUWE1, HYI, HYKK, HYOU1, IARS1, ICAM1, IDE, IDH2, IDH3A, IDI1, IDO1, IFI30, IFITM2, IGBP1, ILF2, ILF3, ILK, IMMT, IMPA2, IMPDH1, INPP1, INPP5D, INVS, IPO4, IPO5, IPO8, IQGAP2, IRF6, IRF9, ISCU, IST1, ITGB1, ITIH2, ITLN1, IVD, IYD, JAK2, JUP, KARS1, KATNAL1, KCNB1, KCNC4, KCNJ2, KCTD17, KDM2A, KDM5D, KDSR, KGD4, KHDRBS1, KIF1A, KIF20B, KIF5B, KLF10, KMO, KNG1, KPNB1, KRT23, KRT72, KTN1, KYAT1, KYNU, L1CAM, L3HYPDH, LAGE3, LAMP2, LAMTOR3, LARP1B, LARP4B, LARS2, LBP, LCLAT1, LCP1, LDHC, LDLR, LETM1, LGALS1, LGALS3, LGALS8, LGMN, LGR6, LIG3, LIN7A, LLGL2, LMAN1, LMAN2, LMNB2, LMO7, LNPEP, LONP1, LPCAT3, LPCAT4, LPGAT1, LRP1, LRPPRC, LRTOMT, LSM3, LSM4, LSM6, LSS, LTA4H, LUM, LYPLA2, LYZ, M6PR, MAGOH, MAN1C1, MAN2A1, MAN2B1, MAOA, MAP1B, MAP2K1, MAP3K13, MAP4K4, MAP9, MAPK1, MAPKBP1, MAPRE3, MAPT, MARCHF6, MARCKS, MARS1, MASP1, MAT2A, MATR3, MBL2, MBNL1, MBOAT7, MCCC1, MCCC2, MCF2L, MCM5, MCM6, MCM7, MCTS1, MDH1, MDH2, ME2, MEMO1, METAP1D, MFN2, MGAT2, MICAL2, MICOS10, MIF, MIOX, MLST8, MLYCD, MMAB, MMP16, MMS19, MMUT, MOB1B, MOGAT2, MOGS, MOV10, MPC1L, MPC2, MPI, MPST, MRI1, MRM2, MRPL21, MRPL3, MRPL47, MRPS28, MRRF, MRTO4, MS4A4E, MSMO1, MSRA, MSRB3, MT-ATP6, MT-ATP8, MT-CO1, MT-CO2, MT-CO3, MT-CYB, MT-ND1, MT-ND2, MT-ND3, MT-ND4, MT-ND5, MT1E, MTA3, MTAP, MTCH1, MTG2, MTHFD1, MTOR, MTREX, MTRF1, MTTP, MTX3, MUL1, MVD, MVK, MVP, MYH10, MYL1, MYL6, MYL9, MYLIP, MYLK2, MYO18B, MYO1A, MYO5A, MYRIP, NAA10, NAA15, NAAA, NACA, NADSYN1, NAGA, NAGK, NAGLU, NAMPT, NANS, NAP1L1, NAPA, NAPG, NARS2, NAT2, NAXD, NCBP2, NCKAP1L, NCSTN, NDRG1, NDST1, NDUFA1, NDUFA10, NDUFA11, NDUFA12, NDUFA13, NDUFA2, NDUFA5, NDUFA6, NDUFA7, NDUFA8, NDUFA9, NDUFB1, NDUFB10, NDUFB11, NDUFB2, NDUFB4, NDUFB5, NDUFB7, NDUFB8, NDUFB9, NDUFC2-KCTD14, NDUFS1, NDUFS2, NDUFS3, NDUFS5, NDUFS6, NDUFS7, NDUFS8, NDUFV1, NDUFV2, NDUFV3, NECAP1, NECTIN1, NECTIN2, NEDD8, NEK5, NF1, NFIA, NFKBIA, NFS1, NHERF2, NID1, NIT1, NLRP3, NLRX1, NME1-NME2, NMNAT1, NMT2, NNT, NONO, NOP10, NOP2, NOP56, NOP58, NOSIP, NPC1, NPC2, NPEPL1, NPEPPS, NPL, NPLOC4, NPM1, NPM3, NR1D1, NR3C1, NRDC, NSDHL, NSF, NSFL1C, NSUN2, NT5C1B, NUAK1, NUCB2, NUCLEOLIN, NUDT12, NUDT2, NUDT21, NUDT9, NUP133, NUP210L, NUP85, NUP93, NUPR1, OGA, OGDHL, OGN, OGT, OLA1, OLAH, OPA1, OPLAH, OR6K3, ORM2, OS9, OSBP, OSGEP, OTULIN, OXCT1, OXSR1, P4HB, PABPC4, PACSIN1, PADI3, PAFAH1B1, PAFAH1B3, PAH, PAICS, PAM16, PANK2, PAOX, PAPSS2, PARK7, PARP10, PARP2, PATL1, PC, PCBD2, PCBP1, PCCA, PCCB, PCDH12, PCDHA9, PCK1, PCLO, PCMT1, PCNA, PCNT, PCSK6, PCYOX1, PDCD10, PDCD4, PDCD5, PDCD6IP, PDF, PDHA1, PDHB, PDIA3, PDIA4, PDIA6, PDK3, PDS5B, PDXK, PDXP, PEX11B, PEX13, PEX14, PEX16, PEX19, PEX3, PFAS, PFDN1, PFDN2, PFDN4, PFDN5, PFDN6, PFKFB3, PFKM, PFN2, PGAM2, PGAM5, PGD, PGK2, PGLS, PGLYRP3, PGM1, PGM3, PGP, PGPEP1, PGRMC1, PHB1, PHB2, PHC1, PHF5A, PHGDH, PHKA1, PHKG1, PHOSPHO1, PHYH, PIK3C2A, PIK3R3, PIN1, PIN4, PIP4K2C, PIPOX, PIR, PITRM1, PJA2, PKD2, PKM, PLA1A, PLA2G15, PLA2G2F, PLA2G7, PLAA, PLAAT3, PLCB4, PLCE1, PLCG1, PLEKHG5, PLG, PLPBP, PLPP3, PLRG1, PLXNB3, PM20D1, PMM1, PMPCA, PNN, PNPO, POFUT2, POLB, POLR2A, POLR2B, POLR2C, POLR2D, POLR2H, POMGNT1, PON3, POR, PPA1, PPARGC1B, PPAT, PPCS, PPIA, PPIB, PPIF, PPIH, PPIL1, PPIL3, PPM1A, PPM1G, PPOX, PPP1CA, PPP1R11, PPP1R12A, PPP1R37, PPP1R7, PPP1R9A, PPP2CA, PPP2R1A, PPP2R2B, PPP2R5C, PPP3CB, PPP4C, PPP5C, PPP6C, PPT1, PRAF2, PRDX1, PRDX2, PRDX5, PRDX6, PREP, PREX1, PRKAA1, PRKAB2, PRKACG, PRKAG2, PRKAR2A, PRKCA, PRKCD, PRKCSH, PRMT1, PRMT5, PROC, PRODH2, PROM1, PRPF19, PRPF38A, PRPF39, PRPF40B, PRPF8, PRPS1, PRSS16, PRSS2, PRUNE2, PSAP, PSAT1, PSMA1, PSMA2, PSMA3, PSMA4, PSMA5, PSMA6, PSMA8, PSMB1, PSMB10, PSMB2, PSMB3, PSMB4, PSMB5, PSMB6, PSMB7, PSMC1, PSMC2, PSMC3, PSMC4, PSMC6, PSMD1, PSMD11, PSMD12, PSMD13, PSMD14, PSMD2, PSMD3, PSMD4, PSMD5, PSMD6, PSMD7, PSMD8, PSMD9, PSME1, PSME2, PSME3, PSMG2, PSMG3, PTAR1, PTCD2, PTER, PTGDS, PTGES2, PTGES3, PTGES3L-AARSD1, PTGR1, PTGR2, PTGR3, PTMA, PTP4A1, PTPN1, PTPN11, PTPN13, PTPN23, PTPN6, PTPRF, PTRH2, PTS, PUDP, PUF60, PURA, PUS1, PXMP2, PXMP4, PXN, PYCARD, PYCR1, PYGB, QARS1, QDPR, QKI, QPRT, RAB11A, RAB14, RAB18, RAB1A, RAB2A, RAB31, RAB33A, RAB3GAP1, RAB4A, RAB5A, RAB6A, RAB7A, RAB8A, RABAC1, RABEP1, RABGGTA, RABL3, RAC1, RACK1, RAD23A, RAE1, RALA, RALGDS, RAN, RANBP1, RANGAP1, RAP1A, RARS1, RBBP4, RBBP9, RBKS, RBM14, RBM15, RBM23, RBM4, RBM8A, RBMXL3, RBP4, RBX1, RCC1, RDH11, RDH12, RDX, REEP6, RENBP, REPS1, RETSAT, REXO5, RFK, RGMB, RGN, RGR, RHOA, RIDA, RILP, RIOX2, RMI2, RNASEH1, RNF169, RNF180, RNPS1, RPEL1, RPIA, RPL10, RPL10A, RPL11, RPL12, RPL13, RPL13A, RPL14, RPL15, RPL17-C18orf32, RPL18, RPL18A, RPL19, RPL21, RPL22L1, RPL23, RPL23A, RPL24, RPL26L1, RPL27, RPL27A, RPL28, RPL29, RPL3, RPL30, RPL31, RPL32, RPL34, RPL35, RPL35A, RPL36, RPL36A-HNRNPH2, RPL37, RPL37A, RPL38, RPL39, RPL4, RPL5, RPL6, RPL7, RPL7A, RPL8, RPL9, RPLP0, RPLP1, RPLP2, RPN1, RPN2, RPRD1A, RPS10-NUDT3, RPS11, RPS12, RPS13, RPS15, RPS15A, RPS16, RPS17, RPS18, RPS19, RPS2, RPS20, RPS21, RPS23, RPS24, RPS25, RPS26, RPS27, RPS27A, RPS28, RPS29, RPS3, RPS3A, RPS4Y1, RPS5, RPS6, RPS6KA6, RPS6KB2, RPS7, RPS8, RPS9, RPSA, RRAS2, RRBP1, RRN3, RSL1D1, RTCB, RTN1, RTN3, RTN4, RTRAF, RUVBL1, RUVBL2, RXRA, S100A10, SACM1L, SAE1, SAMM50, SAP18, SARDH, SARNP, SARS2, SAT2, SBDS, SCAF4, SCAMP5, SCD, SCFD1, SCP2, SCPEP1, SCRIB, SCRN1, SCYL1, SDC4, SDCBP2, SDF4, SDHA, SDHB, SDHC, SDHD, SDK2, SDR16C5, SDR39U1, SDSL, SEC11A, SEC13, SEC16A, SEC22B, SEC23B, SEC24C, SEC31A, SEC61A1, SEC61G, SEC62, SEC63, SEH1L, SEL1L2, SELENBP1, SELENOI, SELENOS, SELENOT, SEMA3D, SEPHS1, SEPSECS, SEPTIN2, SEPTIN5, SEPTIN6, SEPTIN7, SERBP1, SERPINA1, SERPINA2, SERPINC1, SERPIND1, SERPINF2, SERPING1, SERPINH1, SET, SF1, SF3A1, SF3A2, SF3A3, SF3B1, SF3B2, SF3B3, SF3B5, SF3B6, SGTA, SH2D4A, SH3GLB1, SH3RF3, SHMT2, SIAE, SIGLEC5, SKIC3, SKIC8, SKP1, SLC16A1, SLC16A10, SLC16A7, SLC1A1, SLC25A1, SLC25A11, SLC25A20, SLC25A21, SLC25A22, SLC25A3, SLC25A6, SLC27A2, SLC2A4, SLC2A9, SLC31A1, SLC33A1, SLC35D2, SLC37A4, SLC38A3, SLC3A2, SLC44A5, SLC4A1, SLC51A, SLC51B, SLC67A1, SLC6A6, SLC7A1, SLC7A11, SLCO1C1, SLK, SMARCC2, SMC1A, SMC3, SMN2, SMPD1, SMU1, SMYD3, SNAP23, SNAP91, SNCAIP, SNRNP200, SNRNP40, SNRNP70, SNRPA, SNRPB, SNRPC, SNRPD1, SNRPD2, SNRPD3, SNRPE, SNRPF, SNRPG, SNU13, SNW1, SNX1, SNX12, SNX33, SNX4, SNX5, SOAT2, SOD1, SOD2, SORD, SPART, SPCS1, SPCS2, SPCS3, SPG7, SPTAN1, SPTB, SPTLC2, SQLE, SQOR, SQSTM1, SRC, SRGAP2, SRM, SRP14, SRP19, SRP54, SRP68, SRP72, SRP9, SRPRA, SRPRB, SRSF1, SRSF10, SRSF11, SRSF2, SRSF3, SRSF5, SRSF7, SSB, SSBP1, SSR1, SSR3, SSR4, ST13, STARD8, STAT1, STAT3, STAT5A, STAT5B, STAU1, STBD1, STEAP4, STK36, STMN1, STOML3, STRAP, STT3A, STUB1, STX1A, STX4, STX7, STXBP3, SUCLA2, SUGCT, SUGT1, SULT1A4, SULT1C3, SULT2B1, SUMO3, SUOX, SUPT5H, SURF4, SV2A, SYNCRIP, SYNGAP1, TAF1A, TAF4B, TAGLN2, TALDO1, TAPBP, TARS1, TAT, TBC1D17, TBCA, TBCB, TBL1XR1, TBX6, TBXAS1, TCEA2, TCERG1, TCHH, TCP1, TDO2, TECR, TEP1, TF, TFG, TFRC, TGFB2, TGM2, TGM7, THOC1, THOC5, THOP1, THRAP3, TIAL1, TICAM2, TIMM10, TIMM13, TIMM8A, TIMM9, TJP1, TKT, TLN2, TLR3, TM7SF2, TM9SF2, TM9SF3, TMBIM6, TMC4, TMCO1, TMED10, TMED2, TMED3, TMED4, TMED5, TMED7, TMEM33, TMF1, TMOD1, TMSB4X, TMX3, TNFSF12, TNPO2, TNPO3, TOE1, TOLLIP, TOMM22, TOMM34, TOMM40, TOMM6, TOMM70, TOP1MT, TOPORS, TPI1, TPK1, TPM3, TPMT, TPP1, TPR, TRA2B, TRADD, TRAF2, TRAM1, TRAP1, TRAPPC2L, TRAPPC3, TRAPPC6A, TRAPPC8, TRIM25, TRIM39, TRIM47, TRIM63, TRIO, TRIP12, TRMT112, TSC1, TSFM, TSR1, TUBA1C, TUBB8, TUFM, TUSC3, TWF1, TXN, TXNDC12, TXNDC5, TXNRD3, U2AF1L4, U2AF2, U2SURP, UAP1, UBA1, UBA2, UBA5, UBA52, UBC, UBE2D3, UBE2G1, UBE2K, UBE2L3, UBE2M, UBE2NL, UBE2R2, UBE2V1, UBQLN3, UBTF, UCHL3, UCHL5, UCP2, UFC1, UFD1, UFM1, UFSP2, UGDH, UGGT2, UGP2, UGT2A2, UMPS, UPB1, UPF1, UQCR10, UQCR11, UQCRB, UQCRC1, UQCRC2, UQCRFS1, UQCRHL, UQCRQ, URAD, UROC1, UROD, USE1, USP10, USP14, USP39, USP40, USP5, USP7, USP9X, UVRAG, VAC14, VAMP2, VAMP4, VAMP8, VAPA, VARS2, VASP, VCL, VCP, VCPIP1, VDAC1, VDAC2, VIL1, VKORC1L1, VMP1, VPS26A, VPS29, VPS35, VRK2, VTA1, VTN, WARS2, WAS, WBP4, WDR12, WDR77, XDH, XIAP, XPNPEP1, XPO1, XPO5, XPO7, XRCC5, XRCC6, XRN1, XRN2, XYLB, YARS1, YBX3, YKT6, YTHDF2, YWHAB, YWHAE, YWHAH, ZMPSTE24, ZNF143, ZNF621, ZNF622, ZP1, ZP3, ZPR1, ZYX
